Paper: PMC12534242
Source: Rummagene, which extracts columns of genes from supplementary tables. Genes are given as human symbols even where the study used another organism, and not in the table's order.

Column: 204_2025_Article_4185.nxml-Table_3-Gene
Genes (14): ATM, BRCA1, CCNA2, CDK1, CDK2, CHEK1, GAPDH, MCM2, MKI67, PAK1, PLK1, RAD51, TP53, WEE1

Column: 204_2025_4185_MOESM1_ESM.xlsx-Statistics_Fig_5_PCR-Treatment_vs_negative_control; 204_2025_4185_MOESM1_ESM.xlsx-Statistics_Fig_5_PCR-WT_vs_3A4
Genes (11): ATM, BRCA1, CCNA2, CDK2, CHEK1, MCM2, MKI67, PAK1, PLK1, RAD51, WEE1
